Source: Rummagene, which extracts columns of genes from supplementary tables. Genes are given as human symbols even where the study used another organism, and not in the table's order.

Genes (45): CD1C GZMB ITGAX CCR8 HLA-DRA CD68 STAT1 PTGS2 STAT6 IL21 TBX21 IFNG VSIG4 STAT5B NRP1 NOS2 FOXP3 CEACAM8 CD163 CCR7 CD19 CTLA4 MS4A4A ITGAM IL13 HAVCR2 IL10 CCL2 CD79A LAG3 TGFB1 IL17A GATA3 HLA-DPB1 STAT4 PDCD1 IRF5 STAT5A CD8A HLA-DQB1 HLA-DPA1 BCL6 STAT3 CD8B TNF
Column: CAI2-1-240-s001.DOCX-1-Unnamed_1
Caption: glioma patients. The demographics of the 657 enrolled glioma patients are summarized in Table **S1**  Supplementary information  Click here for additional data file

Paper: PMC10686109
